Gene lists read by software from the paper's tables and supplementary files (Rummagene). Names were converted to human gene symbols, whatever the organism studied; row order is not kept.

Genes (5): KRT1 KRT3 KRT4 KRT5 KRT7
Column: KHVI_A_2616927_SM6354.docx-0-Item_No

Paper: PMC12834149
